Paper: PMC3116055
Source: Rummagene, which extracts columns of genes from supplementary tables. Genes are given as human symbols even where the study used another organism, and not in the table's order.

Column: v1.xml-Table_3-Gene
Genes (20): ADCY7, ADRA1A, ADRB2, CHRM2, CHRM3, CRHBP, DRD2, GABRA2, GABRB1, GABRB2, GABRB3, GRIK1, GRIN2C, GSK3B, JUN, OPRM1, PDYN, SLC6A3, TH, TPH2
